Paper: PMC8421368
Gene lists read by software from the paper's tables and supplementary files (Rummagene). Names were converted to human gene symbols, whatever the organism studied; row order is not kept.

Column: 41598_2021_Article_97059.nxml--Unnamed_0
Caption: (NES) matrix from GSEA analysis using hallmark gene sets. Rows represent each of the **1**  ccGSC markers and the number of samples in each histological featurePI3PDPNTNFAIP3PROM1ID2MYCID1CD44DANCRIGFBP2TGFBR2ITGA6HIF1APOSTNMETNOS2PDGFRA
Genes (16): CD44, HIF1A, ID1, ID2, IGFBP2, ITGA6, MET, MYC, NOS2, PDGFRA, PDPN, PI3, POSTN, PROM1, TGFBR2, TNFAIP3

Column: 41598_2021_97059_MOESM3_ESM.xlsx-Genesets-3D-GMH
Caption: We generated RNA-seq data for patient-derived glioma cells grown under three different conditions; (1) **2**  Supplementary Information 3
Genes (342): ABCA4, ABCA8, ABCA9, ABCG1, ACKR3, ADAM12, ADCY5, ADH1B, AGT, AKR1C1, AKR1C2, AKR1C3, ANGPTL2, ARHGAP28, ARMC9, ARRDC3, ARSG, ARSL, ASAH1, ATF3, ATP1A2, ATP2B1, AVPI1, BAG1, BCL2L11, BCL3, BCL6, BCL7A, BDKRB2, BHLHE41, BHMT2, BMF, BNC2, BTG2, C16orf89, C1QTNF1, C1R, C1RL, C1S, C1orf115, C2, C2CD4A, C2CD4B, C3, C4A, C4B, CA11, CA12, CCDC152, CCL20, CCN4, CCN5, CCR7, CD55, CDKN1B, CDKN1C, CDX1, CEBPB, CEBPD, CFB, CFH, CFHR1, CFHR2, CFHR3, CH25H, CHMP1B, CHRFAM7A, CHRNA7, CLCA2, CLDN5, CLK1, COL14A1, COL15A1, COL4A4, COL6A3, CP, CPE, CPVL, CPZ, CRISPLD2, CSGALNACT1, CTSF, CTSK, CX3CL1, CXCL1, CXCL12, CXCL2, CXCL3, CXCL5, CXCL6, CXCL8, CXCR4, CYGB, CYP1B1, DCDC2, DDIT4, DMKN, DPP4, DRC10, DUSP4, EEIG1, EFEMP1, EFNA1, EGR2, ELOVL7, EPAS1, EPHX1, EREG, EVC2, FAM124A, FAM20A, FAM43A, FAP, FBLN1, FBLN2, FBXO31, FGF7, FGFR2, FLRT2, FMOD, FOSL2, FOXF2, FOXQ1, FRAT1, FRAT2, FRMD8, G0S2, GABARAPL1, GCH1, GDF15, GGT5, GNAL, GPR78, GPRC5C, GXYLT2, GYPC, HEXA, HIVEP2, HLA-A, HOOK2, HS3ST2, HS3ST3B1, HSD11B1, HTR2B, HTRA1, ICAM1, ICOSLG, ID2, IER3, IER5L, IFITM1, IFITM2, IGFBP1, IGFBP4, IGFN1, IL11, IL15RA, IL1B, IL1R1, IL36B, IL36R, IL6, IL6R, IRAK2, IRF1, IRF4, ISLR, ITPKB, ITPRIP, JADE2, JARID2, JUNB, JUND, KBTBD11, KCNE4, KCNK15, KCNK3, KDM6B, KDM7A, KLHL15, KLHL21, KLRC3, KSR1, KYNU, LAMC3, LCNL1, LGALS3, LIF, LITAF, LSMEM1, LURAP1L, MAFF, MANBA, MAP3K8, MBP, MEDAG, MFAP4, MICOS10-NBL1, MMP11, MN1, MPZ, MS4A14, MS4A6E, MS4A7, MSC, MSX1, MTUS1, MXI1, MYLIP, NAMPT, NANOS1, NBL1, NDRG1, NFATC4, NFE2L2, NFIL3, NFKBIA, NFKBID, NINJ1, NKX3-1, NNMT, NPTX1, NR4A1, NR4A2, NR4A3, NRG2, OAF, PALMD, PAMR1, PANX2, PCBP3, PDE10A, PDE1A, PDE4B, PDE7B, PDGFA, PF4V1, PFKFB3, PHLDA1, PIEZO2, PIM3, PKDCC, PLA2G6, PLEKHF1, PLPP3, PLTP, PLXDC1, PNRC1, POLR2A, PRCD, PRDM8, PROSER2, PTGDS, PTGES, PTGFR, PTGS2, PTK7, RALGPS1, RASD1, RASSF5, RDH10, REL, RFTN1, RGMA, RGS1, RGS2, RHOU, RIPK4, RIPOR3, RMDN2, RNF24, ROR2, RORA, RSPO3, RUNX1, SASH1, SAT1, SCG2, SDK2, SECTM1, SELENOP, SERPING1, SH3BP5, SH3PXD2B, SHC2, SHISA2, SIK2, SLC16A6, SLC19A2, SLC19A3, SLC2A12, SLC40A1, SLC43A2, SLC47A1, SLC7A2, SLCO4A1, SMOC2, SMTNL2, SNAI1, SNX9, SOD2, SOX4, SPON2, SPSB1, SQSTM1, ST3GAL1, ST8SIA2, STARD10, STC1, TAC1, TAMALIN, TBC1D8, TBX3, TCN2, TENM2, TFAP2A, TFRC, TGIF1, THBD, THBS2, TIPARP, TNFAIP3, TNFAIP6, TNS4, TPCN1, TSKU, UBL4B, UNC5B, VCAM1, VMO1, VSTM4, WTAP, ZBTB21, ZC3H12A, ZFP36L1, ZHX2, ZIC1, ZIC2, ZIC5, ZNF331, ZNF521, ZNF703

Column: 41598_2021_97059_MOESM3_ESM.xlsx-Genesets-GSC
Caption: We generated RNA-seq data for patient-derived glioma cells grown under three different conditions; (1) **2**  Supplementary Information 3
Genes (143): ACSL3, ADCYAP1R1, AFF2, ANKEF1, AQP4, ASCL1, BCAN, BEST3, BMP7, C3AR1, CA2, CADM2, CCND2, CDH7, CDKN1A, CHRNA9, CIMAP3, CRISPLD1, CUZD1, CYRIA, DCX, DDIT4L, DDN, DLL3, DMRTA2, DSCAM, EDA2R, EDN3, EDNRB, ELAVL4, EPCIP, ERMN, FABP7, FAM24B, FGFBP3, FOS, FRMD4B, FXYD6, GABRA2, GABRA4, GAP43, GLUL, GPM6A, GPM6B, GPR37L1, GRIA4, HEPACAM, HEPN1, HEY1, HMGCS1, HOXA13, ID4, IFI44L, IGFBPL1, INSM1, ITGA7, KCNA2, KCND3, KCNJ16, KCTD12, LIPG, LRRTM2, MAP2, MEGF10, MEOX2, MLC1, MSMO1, MSX1, MYO16, NCALD, NEUROD1, NFIA, NLGN1, NRN1, OLIG1, OLIG2, PCDH17, PCDH20, PCDHB7, PCDHGA1, PCDHGA10, PCDHGA11, PCDHGA12, PCDHGA2, PCDHGA3, PCDHGA4, PCDHGA5, PCDHGA6, PCDHGA7, PCDHGA8, PCDHGA9, PCDHGB1, PCDHGB3, PCDHGB4, PCDHGB6, PCDHGB7, PCDHGC3, PHYHIPL, POSTN, PPP1R1C, PPP2R2B, PROX1, PTGDS, PTN, PTPRO, PTPRZ1, RAP1GAP, RFTN2, RFX3, RFX4, RGR, RGS17, RND2, RRAGD, RSPH4A, S100B, SAMD12, SCD5, SEC11C, SEZ6L, SHC3, SLC1A2, SLC1A3, SLITRK3, SNCAIP, SORL1, SPARCL1, SPRY1, SULF2, SYT4, SYT6, TAGLN3, TLE3, TMEM132B, TMEM170B, TNFRSF21, TOX3, TRIM9, TSPAN7, TUBA1A, VIT, VSNL1, ZMAT3

Column: 41598_2021_97059_MOESM3_ESM.xlsx-Genesets-Mechanosensing
Caption: We generated RNA-seq data for patient-derived glioma cells grown under three different conditions; (1) **2**  Supplementary Information 3
Genes (193): ACTB, ACTG1, ACTN1, ACTN4, AKT2, AKT3, ARHGAP11A, ARHGAP11B, ARHGAP12, ARHGAP15, ARHGAP17, ARHGAP18, ARHGAP20, ARHGAP25, ARHGAP27, ARHGAP29, ARHGAP30, ARHGAP31, ARHGAP32, ARHGAP36, ARHGAP9, ARHGDIB, ARHGDIG, ARHGEF19, ARHGEF4, ARHGEF7, ARHGEF9, BCAR1, BGN, BIRC2, BUB1B, CAV2, CDC42, CDK5R1, CDK6, COL14A1, COL15A1, COL1A1, COL1A2, COL22A1, COL3A1, COL4A1, COL4A2, COL4A6, COL5A1, COL5A2, COL6A1, COL6A2, COL6A3, COL8A2, COL9A3, CRK, CRKL, CTNNA1, CTNNA3, CTNNAL1, CTNNB1, CTSB, DCTN1, DCTN3, DCTN5, DCTN6, DIAPH1, EGF, ELK1, ELN, EMILIN2, ERBB2, FGR, FLNA, FLNC, FN1, FYN, HAPLN1, HAS2, HGF, ILK, ITGA1, ITGA2, ITGA2B, ITGA3, ITGA4, ITGA5, ITGA6, ITGA7, ITGAL, ITGAM, ITGAV, ITGB1, ITGB2, ITGB3, ITGB3BP, ITGB4, ITGB7, ITGB8, JUN, LAMA2, LAMB1, LAMB4, LAMC1, LMNA, LMNB2, LOX, LOXL1, LOXL2, LOXL4, LTBP1, LTBP2, MAPK10, MAPK3, MAPK8, MAPK9, MYL12A, MYL12B, MYL3, MYL4, MYLIP, MYLK3, PAK4, PAK5, PARVA, PARVB, PARVG, PDGFA, PDGFD, PDGFRB, PGF, PIK3C2G, PIK3C3, PIK3CD, PIK3CG, PIK3IP1, PIK3R1, PIK3R2, PIK3R3, PIK3R5, PLOD1, PLOD2, PLOD3, POSTN, PPP1CA, PPP1CB, PPP1R12B, PRKCA, PRKCB, PTEN, PTK2B, PTK6, PXN, RAC2, RAC3, RACGAP1, RAP1A, RAP1B, RAP2A, RAP2B, RAPGEF2, RAPGEF3, RAPGEF4, RAPGEFL1, ROCK1, S100A13, S100A4, S100A6, S100A9, SHC1, SHC2, SOS2, SPARC, SPOCK1, SPP1, SRC, TGFB1, TGFB1I1, TGFB2, TGFBR1, TGFBRAP1, THBS1, THBS3, THBS4, TLN1, TNC, TNK2, TXK, VASP, VAV1, VAV3, VCL, VEGFA, VTN, VWF, YAP1, ZYX

Column: 41598_2021_97059_MOESM4_ESM.xlsx-Neftel_genesets-Neftel_meta-modules_genesets_used_for_SSGSEA
Caption: and hypoxia dependent (MES2like) mesenchymal related gene sets, (2) Astrocytic—astrocytic (AC-like) marker gene set, (**3**)  Supplementary Information 4
Genes (5): ALCAM, OLIG1, OMG, PLLP, PLP1

Column: 41598_2021_97059_MOESM4_ESM.xlsx-Neftel_genesets-Unnamed_1
Caption: and hypoxia dependent (MES2like) mesenchymal related gene sets, (2) Astrocytic—astrocytic (AC-like) marker gene set, (**3**)  Supplementary Information 4
Genes (6): CD24, DCX, DLL3, NPC1, SOX11, SOX4

Column: 41598_2021_97059_MOESM4_ESM.xlsx-Neftel_genesets-Unnamed_2
Caption: and hypoxia dependent (MES2like) mesenchymal related gene sets, (2) Astrocytic—astrocytic (AC-like) marker gene set, (**3**)  Supplementary Information 4
Genes (7): CD24, DLX5, NPC2, RND3, SOX11, STMN2, STMN4

Column: 41598_2021_97059_MOESM4_ESM.xlsx-Neftel_genesets-Unnamed_3
Caption: and hypoxia dependent (MES2like) mesenchymal related gene sets, (2) Astrocytic—astrocytic (AC-like) marker gene set, (**3**)  Supplementary Information 4
Genes (7): ASAH1, CST3, GFAP, HOPX, MLC1, S100B, SLC1A3

Column: 41598_2021_97059_MOESM4_ESM.xlsx-Neftel_genesets-Unnamed_4
Caption: and hypoxia dependent (MES2like) mesenchymal related gene sets, (2) Astrocytic—astrocytic (AC-like) marker gene set, (**3**)  Supplementary Information 4
Genes (6): ADM, DDIT3, ENO2, HILPDA, LDHA, VIM

Column: 41598_2021_97059_MOESM4_ESM.xlsx-Neftel_genesets-Unnamed_5
Caption: and hypoxia dependent (MES2like) mesenchymal related gene sets, (2) Astrocytic—astrocytic (AC-like) marker gene set, (**3**)  Supplementary Information 4
Genes (5): ANXA1, ANXA2, CD44, CHI3L1, VIM

Column: 41598_2021_97059_MOESM4_ESM.xlsx-Neftel_genesets-Unnamed_6
Caption: and hypoxia dependent (MES2like) mesenchymal related gene sets, (2) Astrocytic—astrocytic (AC-like) marker gene set, (**3**)  Supplementary Information 4
Genes (11): ATAD2, AURKB, BIRC5, BUB1, CCNE2, CDC6, CDK1, KIF15, RRM2, TIMELESS, TOP2A
